Paper: PMC9908924
Gene lists read by software from the paper's tables and supplementary files (Rummagene). Names were converted to human gene symbols, whatever the organism studied; row order is not kept.

Column: 41467_2023_36246_MOESM4_ESM.xlsx-Supplementary_data_2-DUB
Caption: and SAR insights based on chemical features found across hit-compounds (Fig. 3a, Supplementary Data **2**)  Supplementary Dataset 2
Genes (56): ATXN3, BAP1, CYLD, JOSD1, JOSD2, MINDY3, MINDY4, OTUB1, OTUB2, OTUD1, OTUD3, OTUD4, OTUD5, OTUD6B, OTUD7A, OTUD7B, UCHL1, UCHL3, UCHL5, USP10, USP11, USP14, USP15, USP16, USP19, USP2, USP20, USP21, USP22, USP24, USP25, USP28, USP3, USP30, USP31, USP32, USP33, USP34, USP35, USP36, USP37, USP38, USP4, USP40, USP42, USP43, USP46, USP47, USP48, USP5, USP7, USP8, USP9X, VCPIP1, YOD1, ZRANB1

Column: 41467_2023_36246_MOESM6_ESM.xlsx-Supplementary_Data_4-Accession
Caption: N-cyanopyrrolidines were strongly represented among hit-compounds, including F-70 which selectively bound UCHL1 with **4**  Supplementary Dataset 4
Genes (1067): AAMDC, AAMP, AARS1, AARS2, AASDHPPT, ABCE1, ABCF2, ACAA1, ACAA2, ACACA, ACAD9, ACADVL, ACAT1, ACAT2, ACIN1, ACLY, ACO2, ACP1, ACTMAP, ACTN4, ACTR10, ACTR2, ACTR3, ADAR, ADD1, ADH5, ADK, ADRM1, ADSL, ADSS2, AGK, AGL, AGPS, AHCY, AHNAK, AIMP2, AIP, AK2, AKAP17A, AKR1B1, ALDH18A1, ALDH1A2, ALDH1B1, ALDH2, ALDH3A2, ALDH5A1, ALDH6A1, ALDH7A1, ALDH9A1, ALDOA, ALDOC, AMOT, AMPD2, ANAPC7, ANP32B, ANXA1, ANXA11, ANXA2, ANXA4, ANXA5, ANXA6, ANXA7, AP3D1, APEH, APEX1, API5, APRT, ARCN1, ARGLU1, ARHGDIA, ARHGEF2, ARIH1, ARIH2, ARL3, ARL6IP4, ARMC8, ARPC1A, ARPC2, ARPC3, ASMTL, ASNS, ATG3, ATG4B, ATG4C, ATIC, ATL2, ATP1A1, ATP2A2, ATP5F1A, ATP5F1B, ATP5F1C, ATP5PB, ATP6V1A, ATP6V1B2, ATP6V1H, ATXN10, ATXN2, ATXN2L, ATXN3, BABAM1, BAG6, BANF1, BCAP31, BCLAF1, BLVRB, BUB3, BUD31, BZW2, C1orf35, C8orf33, CA2, CAD, CALR, CAND1, CANX, CAP1, CAPN1, CAPN2, CAPZA1, CAPZB, CARHSP1, CARS1, CASK, CASP7, CBR1, CCDC117, CCNB1, CCS, CCT2, CCT3, CCT4, CCT5, CCT6A, CCT7, CCT8, CDC37, CDC42, CDC5L, CDK4, CDK5, CFL1, CHCHD4, CIAPIN1, CIP2A, CISD2, CKAP4, CKAP5, CKB, CLASP1, CLASP2, CLIC1, CLIC4, CLTC, CMBL, CNBP, CNN2, CNN3, CNOT1, COG8, COMT, COPA, COPB1, COPB2, COPG1, COPG2, COPS6, CORO1C, COX17, COX5B, CPOX, CPSF4, CRKL, CS, CSDE1, CSE1L, CSNK2B, CSRP2, CSTB, CTNND1, CTPS1, CTSD, CTTN, CXXC1, CXorf38, CYB5R3, CYCS, CYFIP1, CYRIB, DAP3, DARS1, DBN1, DBNL, DCAF7, DCD, DCTN1, DCTN2, DCTN6, DDAH2, DDB1, DDX1, DDX17, DDX21, DDX23, DDX24, DDX3X, DDX46, DDX5, DDX50, DDX6, DESI2, DFFA, DHRS7, DHX15, DHX16, DHX30, DHX36, DHX9, DLAT, DNAJA1, DNAJA2, DNAJB1, DNAJC1, DNAJC10, DNAJC7, DNM1L, DNMT1, DPF2, DPYSL2, DPYSL4, DRG1, DSP, DSTN, DUS3L, DUSP3, DUT, DYNC1H1, ECHS1, ECI1, EDC3, EDC4, EEA1, EEF1A1, EEF1B2, EEF1G, EEF2, EFHD2, EFTUD2, EGLN1, EIF2S2, EIF2S3, EIF3B, EIF3D, EIF3E, EIF3F, EIF3G, EIF3H, EIF3I, EIF3K, EIF3L, EIF4A3, EIF4G1, EIF4G2, EIF5, EIF5B, ELAC2, ELAVL1, ELP1, EMC8, ENAH, ENDOD1, ENO1, ENO2, EPB41L2, EPRS1, ERO1A, ERP44, ESD, ETFA, ETFB, EXD2, EXOSC10, EXOSC4, EXOSC5, EXOSC6, EZR, FABP5, FAF2, FAM120A, FAM76A, FANCD2, FANCI, FARSB, FASN, FASTKD2, FBXO22, FEN1, FH, FHL1, FHL2, FHL3, FHOD1, FKBP3, FKBP4, FKBP5, FLG2, FLNA, FLNB, FMR1, FSCN1, FTO, FTSJ3, FUBP1, FUBP3, FUS, FXR1, G6PD, GALK1, GANAB, GAPDH, GART, GATD1, GBF1, GCN1, GDI2, GEMIN4, GET3, GHDC, GINS1, GLDC, GLO1, GLOD4, GLRX, GLRX3, GLRX5, GLS, GMPS, GNAI3, GNAS, GNB2, GNG12, GNL1, GNL2, GNL3, GNPNAT1, GOT1, GOT2, GPATCH8, GPD1L, GPI, GPS1, GSN, GSR, GSTM3, GSTO1, GSTP1, GTF2B, GTPBP1, GTPBP4, HACD3, HADHA, HADHB, HAGH, HARS1, HAT1, HCFC1, HDHD5, HDLBP, HEATR3, HECTD1, HELLS, HIBADH, HK1, HK2, HLTF, HM13, HMGCL, HMOX2, HNRNPA1, HNRNPA2B1, HNRNPA3, HNRNPC, HNRNPD, HNRNPDL, HNRNPH1, HNRNPH2, HNRNPH3, HNRNPK, HNRNPL, HNRNPM, HNRNPR, HNRNPU, HPRT1, HSD17B10, HSD17B12, HSD17B4, HSDL2, HSP90AA1, HSP90AB1, HSP90B1, HSPA4, HSPA4L, HSPA5, HSPA8, HSPA9, HSPB1, HSPBP1, HSPD1, HSPH1, HUWE1, IARS1, IARS2, IDE, IDH3A, IDH3B, IFT27, IGF2BP1, IGF2BP3, IGF2R, ILF2, ILF3, ILKAP, IMMT, IMPDH2, INF2, IPO4, IPO5, IPO7, IPO9, IQGAP1, IRF2BP1, IRS4, ISCA2, ISOC1, ISOC2, ISYNA1, KARS1, KHDRBS1, KHSRP, KIF11, KIF2A, KIF2C, KIF5B, KIFBP, KLF16, KPNA2, KPNB1, KRT1, KRT14, KRT16, KRT5, KRT77, KTN1, LAMTOR1, LAP3, LARP1, LARP4, LARS1, LARS2, LAS1L, LASP1, LBR, LDHA, LDHB, LGALS1, LGALS3BP, LIMA1, LIMD1, LIN28B, LMAN1, LMNA, LMNB1, LONP1, LPCAT1, LRPPRC, LRRC40, LRRC47, LRRC59, LSM14A, LTA4H, LUC7L, LUC7L3, LYAR, LYPLA1, LYPLA2, MACROD1, MAEA, MAGED2, MAP1B, MAP4, MAPK1, MAPK3, MAPRE1, MARCKS, MAT2A, MAT2B, MATR3, MBNL1, MCCC1, MCM2, MCM3, MCM5, MCM6, MCM7, MCMBP, MDH1, MDH2, MDN1, METAP1, MID1, MIF, MINDY3, MPRIP, MPST, MRI1, MRPL37, MRPL39, MRPL53, MRPS18A, MRPS21, MRPS23, MRPS27, MSH2, MSH6, MT-CO2, MTA2, MTAP, MTHFD1, MTHFD1L, MTHFD2, MTREX, MYBBP1A, MYH10, MYH9, MYL6, MYO1B, MYO1C, MYO6, NAA15, NAA50, NACA, NAE1, NAMPT, NANS, NAP1L1, NAPA, NARS1, NASP, NAT10, NCAPD2, NCAPG, NCBP1, NDRG3, NDUFS1, NDUFS3, NDUFV1, NDUFV2, NELFB, NFU1, NHERF1, NHP2, NIT1, NIT2, NKAP, NKRF, NLN, NME3, NMT1, NOAZFP, NOP56, NOSIP, NPEPPS, NPLOC4, NPM1, NSDHL, NSF, NSMCE1, NSUN2, NT5C, NT5DC1, NTMT1, NTPCR, NUCLEOLIN, NUDC, NUMA1, NUP155, NUP43, OAT, OGT, OLA1, OTUB1, OTUD5, OTUD6B, OXSR1, P4HB, PA2G4, PABPC1, PABPC4, PAICS, PARK7, PARP1, PC, PCBP1, PCBP2, PCCA, PCK2, PCMT1, PCNA, PDCD4, PDCD6IP, PDHA1, PDHB, PDIA3, PDIA4, PDIA6, PDLIM1, PDS5A, PDXP, PEBP1, PEF1, PELO, PFAS, PFKL, PFKP, PFN1, PFN2, PGAM5, PGD, PGK1, PGLS, PGM1, PGM3, PGP, PHB1, PHF5A, PHF6, PHGDH, PITPNB, PITRM1, PKM, PLAA, PLEC, PLS3, PML, PMM2, PNISR, PNN, POFUT1, POLA1, POLA2, POLD1, POLE4, POLRMT, PPA1, PPA2, PPAT, PPIA, PPIB, PPID, PPIF, PPIG, PPIH, PPM1G, PPP1CA, PPP1CB, PPP1CC, PPP2R1A, PPP5C, PPP6R2, PPP6R3, PRAF2, PRDX1, PRDX2, PRDX3, PRDX4, PRDX5, PRDX6, PREP, PRIM2, PRKAR2A, PRKCSH, PRKDC, PRKRA, PRMT1, PRMT5, PRP4K, PRPF19, PRPF38A, PRPF38B, PRPF4, PRPF40A, PRPF6, PRPF8, PRPS1, PRPS2, PRXL2A, PSAT1, PSMA1, PSMA3, PSMA4, PSMA5, PSMA6, PSMB1, PSMB6, PSMB7, PSMC2, PSMC3, PSMC4, PSMC5, PSMC6, PSMD1, PSMD10, PSMD11, PSMD12, PSMD13, PSMD3, PSMD4, PSMD6, PSMD9, PSME2, PTBP1, PTER, PTGES3, PTPN1, PTPN11, PUF60, PUS1, PXN, PYGL, RAB14, RAB3GAP2, RAB5C, RAB7A, RACK1, RAD50, RAI14, RAN, RANBP1, RANBP2, RANGAP1, RAP1GDS1, RARS1, RAVER1, RBBP4, RBBP6, RBM15, RBM17, RBM26, RBM28, RBM34, RBM39, RCC1, RCC2, RCHY1, RDH11, RFC2, RFC3, RFC4, RHOA, RHOB, RMND5A, RNF114, RNF20, RNF220, RNF40, RNH1, RNPEP, RPA1, RPL10, RPL10A, RPL11, RPL12, RPL13, RPL13A, RPL14, RPL15, RPL18, RPL18A, RPL19, RPL21, RPL22, RPL23, RPL23A, RPL24, RPL27A, RPL28, RPL3, RPL30, RPL31, RPL32, RPL34, RPL35, RPL35A, RPL38, RPL4, RPL5, RPL6, RPL7, RPL7A, RPL8, RPL9, RPLP0, RPLP2, RPN1, RPS11, RPS12, RPS13, RPS14, RPS15A, RPS16, RPS17, RPS18, RPS19, RPS2, RPS20, RPS21, RPS23, RPS25, RPS27A, RPS28, RPS3, RPS3A, RPS4X, RPS5, RPS6, RPS7, RPS8, RPS9, RPSA, RRBP1, RRM1, RRM2, RRP12, RSL1D1, RSRC1, RSRC2, RTCB, RTF2, RTN4, RTRAF, RUVBL1, S100A11, S100A4, S100A6, SAE1, SAP18, SART3, SCAF1, SCFD1, SDHA, SDHB, SEC22B, SEC61B, SENP8, SERBP1, SF1, SF3B1, SF3B2, SF3B3, SFXN1, SH3GLB1, SHMT2, SLC16A1, SLC1A5, SLC25A13, SLC25A3, SLC25A5, SMARCC1, SMC1A, SMC2, SMC3, SMC4, SMNDC1, SNAP23, SND1, SNRNP200, SNRNP70, SNRPA, SNRPA1, SNRPD2, SNRPD3, SNU13, SNW1, SNX5, SNX6, SON, SORD, SPART, SPTAN1, SPTBN1, SPTBN2, SREK1, SREK1IP1, SRM, SRP14, SRP19, SRP68, SRP72, SRP9, SRPK1, SRPK2, SRPRB, SRRM1, SRRM2, SRRT, SRSF1, SRSF11, SRSF2, SRSF3, SRSF4, SRSF5, SRSF6, SRSF7, SRSF9, SSB, SSU72, ST13, STAU1, STIP1, STOML2, STRAP, STUB1, SUB1, SUGT1, SURF2, SYNCRIP, TAB1, TAGLN2, TALDO1, TARS1, TARS2, TATDN1, TBC1D13, TBC1D4, TBCA, TBCB, TBCE, TCEA1, TCOF1, TCP1, TEPSIN, TES, TEX264, THOC2, THOC3, THOC6, THOP1, THRAP3, TK1, TKT, TLN1, TMED10, TMEM109, TMEM263, TMPO, TMX1, TNPO1, TNPO3, TP53, TPI1, TPM3, TPM4, TPMT, TRA2B, TRAFD1, TRAP1, TRAPPC3, TRIM25, TRIM28, TRIM33, TRIM65, TRIP12, TRMT10C, TRMT112, TSLIG3A, TSLIG3B, TSN, TSR1, TTC1, TTC4, TTLL12, TUBB, TUBB6, TUFM, TXN, TXNDC17, TXNDC5, TXNL1, TXNRD1, TYMS, U2AF2, U2SURP, UBA1, UBA2, UBA3, UBA6, UBE2M, UBR7, UCHL1, UCHL3, UCHL5, UCK2, UFD1, UGGT1, UNC45A, UNK, UQCRC1, UQCRC2, UQCRFS1, USP11, USP14, USP16, USP28, USP5, USP7, USP9X, VAPB, VARS1, VBP1, VCL, VCP, VDAC1, VDAC2, VDAC3, VIM, VPS35, WARS1, WBP2, WDR77, WRNIP1, XAB2, XPNPEP1, XPO1, XPO5, XPOT, XRCC5, XRCC6, XRN2, YARS1, YTHDC2, YWHAB, YWHAE, YWHAG, YWHAH, YWHAQ, YWHAZ, ZC3H11A, ZC3H14, ZC3H15, ZC3H18, ZC3HAV1, ZC3HAV1L, ZCCHC17, ZCCHC3, ZFAND1, ZFAND6, ZFR, ZNF207, ZNF326, ZNF346, ZNF503, ZNF703, ZNF768, ZNHIT2, ZNRD2, ZRANB2, ZW10, ZYX
